Paper: PMC3973226
Source: Rummagene, which extracts columns of genes from supplementary tables. Genes are given as human symbols even where the study used another organism, and not in the table's order.

Column: cddis201466x3.doc-0-Gene_1
Caption: Click here for additional data file
Genes (25): CDKN1A, E2F4, CDK7, CDK8, CCNH, CCNT2, CDKN1B, CKS1B, HUS1, GTF2H1, CCND1, CCNE1, HERC5, BCCIP, MNAT1, CCNT1, BCL2, BAX, CCND2, CCNG1, CDC34, MAD2L2, GADD45A, CDK5R1, CKS2

Column: cddis201466x3.doc-1-Gene_1
Caption: Click here for additional data file
Genes (27): RPL13A, ATR, CCNF, DIRAS3, BRCA1, RBL2, BRCA2, CDC16, ANAPC2, TFDP1, CDK2, CCNG2, CDK4, ABL1, ANAPC4, CCNB1, CCNC, ATM, CDC20, SUMO1, SERTAD1, RAD17, RPA3, RAD9A, BIRC5, CCNB2, RAD51

Column: cddis201466x3.doc-2-Gene_1
Caption: Click here for additional data file
Genes (22): CHEK1, CDKN2B, CUL3, CUL2, DDX11, MCM5, MCM2, CUL1, CDKN3, KNTC1, CDK6, DNM2, MRE11, GTSE1, MKI67, CHEK2, MAD2L1, CDK5RAP1, CDKN2A, MCM4, KPNA2, MCM3

Column: cddis201466x3.doc-3-Gene_1
Caption: Click here for additional data file
Genes (14): HPRT1, PCNA, TFDP2, SKP2, UBA1, TP53, RB1, ACTB, RBBP8, B2M, GAPDH, NBN, RAD1, RBL1
